Paper: PMC9843455
Source: Rummagene, which extracts columns of genes from supplementary tables. Genes are given as human symbols even where the study used another organism, and not in the table's order.

Column: IJMS-48-35.nxml--Gene_symbol
Caption: identify a total of 133 DEGs, which included 124 upregulated and 9 downregulated genes. **Table 2**  The top up-and downregulated DEGsUpregulatedKDM5DEIF1AYCCL20RPS4Y1NR4A2ITLN1USP9YIL1BPTX3TREM1Down-regulateXISTTSIXCCR2B3GALT2EOMESGIMAP4GIMAP7GIMAP6WDR86-AS1
Genes (16): B3GALT2, CCL20, CCR2, EIF1AY, EOMES, GIMAP4, GIMAP6, GIMAP7, IL1B, ITLN1, KDM5D, NR4A2, PTX3, RPS4Y1, TREM1, USP9Y
